Paper: PMC9019091 (part 2 of 2)
Gene lists read by software from the paper's tables and supplementary files (Rummagene). Names were converted to human gene symbols, whatever the organism studied; row order is not kept.

Column: 41467_2022_29577_MOESM8_ESM.xlsx-GP2_proteins-GP2_up-regulated_proteins
Caption: We used ESTIMATE**5**  Supplementary Data 5
Genes (1833): A1CF, AAMDC, AARS2, AASS, ABAT, ABCA3, ABCB1, ABCB10, ABCB11, ABCB6, ABCB7, ABCB8, ABCC9, ABCD1, ABCD4, ABCG1, ABCG2, ABHD10, ABHD11, ABHD14B, ABHD6, ABRAXAS2, ACAA1, ACAA2, ACAD10, ACAD8, ACADL, ACADM, ACADS, ACADSB, ACADVL, ACAT1, ACBD6, ACE2, ACMSD, ACO1, ACO2, ACOT1, ACOT11, ACOT13, ACOT2, ACOT8, ACOX1, ACOX2, ACSF2, ACSF3, ACSL1, ACSM2A, ACSM2B, ACSM3, ACSM5, ACSS1, ACSS3, ACTR1A, ACTR1B, ACTR5, ACY1, ACY3, ACYP1, ADCK1, ADCK5, ADCY5, ADCY6, ADCY9, ADGRG1, ADGRL2, ADGRV1, ADH5, ADH6, ADHFE1, ADI1, ADIRF, ADNP, ADSS1, AFAP1L2, AFDN, AFG1L, AFG2A, AFG3L2, AFMID, AFTPH, AGAP1, AGAP3, AGFG2, AGL, AGMAT, AGPAT2, AGPAT3, AGPAT5, AGXT2, AHSA1, AIF1L, AIFM1, AIG1, AK2, AK3, AK9, AKAP8, AKAP9, AKR1C1, AKR1C3, AKR7A2, AKR7A3, AKTIP, ALDH1A1, ALDH1B1, ALDH1L1, ALDH1L2, ALDH2, ALDH4A1, ALDH5A1, ALDH6A1, ALDH7A1, ALDH8A1, ALDH9A1, ALDOB, ALG11, ALPL, ALS2, AMDHD1, AMDHD2, AMFR, AMN, AMT, ANAPC1, ANAPC2, ANGEL2, ANK2, ANK3, ANKIB1, ANKMY2, ANKRD28, ANKS3, ANXA13, AOX1, AP1S1, AP1S3, AP2M1, AP4S1, AP5M1, AP5Z1, APBB1, APOO, APOOL, APPL2, AQP1, ARF1, ARFGAP3, ARHGAP12, ARHGAP24, ARHGAP26, ARHGAP31, ARHGAP35, ARHGAP5, ARHGEF10L, ARHGEF12, ARHGEF16, ARHGEF37, ARHGEF40, ARID1B, ARL14EP, ARL3, ARL6, ARL6IP1, ARL6IP4, ARL8A, ARMC1, ARMH3, ARSB, ARSL, AS3MT, ASAH1, ASB9, ASPA, ASPDH, ASPG, ASPSCR1, ASRGL1, ASS1, ATG2B, ATL2, ATP1A1, ATP1B1, ATP2B2, ATP5F1A, ATP5F1B, ATP5F1C, ATP5F1D, ATP5IF1, ATP5ME, ATP5MF, ATP5MG, ATP5MJ, ATP5MK, ATP5PB, ATP5PD, ATP5PF, ATP5PO, ATP6V0A1, ATP6V0A2, ATP6V1A, ATP6V1B2, ATP6V1D, ATP6V1E1, ATP6V1H, ATP9B, ATPAF1, ATPAF2, ATXN3, AUH, AUP1, AZGP1, AZI2, B2M, B3GLCT, B9D1, BAD, BAG1, BAG3, BAG6, BAIAP2, BBOX1, BBS1, BBS2, BCAP31, BCKDHA, BCKDHB, BCL2L1, BCL2L13, BCLAF1, BCR, BDH1, BDH2, BHMT, BHMT2, BIN1, BIN3, BIRC6, BKGD, BLOC1S1, BLOC1S4, BLOC1S5, BLOC1S6, BLTP2, BOLA1, BOLA3, BORCS5, BORCS7, BPHL, BRAF, BRD4, BRD8, BRD9, BRMS1L, BSDC1, BTNL9, BUD23, C19orf12, C19orf25, C1QBP, C1orf50, C2CD5, C2orf76, C4orf33, C6orf89, C8orf82, CA2, CABLES1, CACNG6, CAMSAP2, CAMSAP3, CAP2, CAPN5, CARMIL1, CAVIN2, CBLB, CBR1, CBR3, CBR4, CC2D1B, CCDC22, CCDC25, CCDC28A, CCDC51, CCDC69, CCDC86, CCDC93, CCND1, CCNYL1, CD46, CD48, CDC16, CDC42SE2, CDC73, CDH1, CDH16, CDHR2, CDHR5, CDK2, CDK7, CELF1, CELF4, CENPV, CEP135, CEP290, CEP44, CEP97, CERT1, CES2, CETN3, CFAP298, CFAP36, CGN, CHCHD4, CHCHD5, CHCHD6, CHDH, CHID1, CHKB, CHMP1A, CHMP1B, CHMP3, CHMP6, CIAO3, CISD1, CKB, CLCN3, CLCN7, CLDN2, CLDN3, CLIC2, CLIC5, CLNS1A, CLPTM1, CLPX, CLTRN, CLYBL, CMBL, CMC1, CMC2, CMC4, CMIP, CNDP2, CNKSR3, CNOT11, CNOT2, CNRIP1, COA3, COA4, COA7, COASY, COBLL1, COG2, COG4, COLGALT2, COMMD1, COMMD3, COMMD5, COMMD7, COMTD1, COPS5, COPS8, COQ10B, COQ5, COQ6, COQ7, COQ8A, COQ8B, COQ9, COX15, COX17, COX4I1, COX5A, COX5B, COX6A1, COX6B1, COX6C, COX7A2, COX7A2L, COX8A, COXFA4, CPEB4, CPQ, CPT1A, CPT2, CRAT, CRBN, CRPPA, CRTC3, CRYAB, CRYL1, CRYM, CRYZ, CRYZL1, CS, CSNK1A1, CTH, CTNNA2, CTSD, CTSF, CTSH, CUBN, CYB5A, CYC1, CYCS, CYP27A1, CYP4F11, CYP51A1, CYP7B1, CYSTM1, D2HGDH, DAB2, DAP, DAP3, DAPK1, DARS2, DBI, DBT, DCAF1, DCAF11, DCAF13, DCAF8, DCP1A, DCTN3, DCTN4, DCTN5, DCUN1D5, DCXR, DDAH1, DDB2, DDC, DDHD2, DDO, DDT, DDX10, DDX19A, DDX31, DDX54, DECR1, DECR2, DENND4C, DGLUCY, DGUOK, DHODH, DHRS11, DHRS3, DHRS4, DHTKD1, DHX29, DHX36, DHX37, DHX40, DHX57, DICER1, DIP2A, DIP2B, DIP2C, DIS3L2, DLAT, DLD, DLG3, DLST, DMAC2L, DMGDH, DMXL1, DMXL2, DNAJA2, DNAJA3, DNAJB14, DNAJC11, DNAJC17, DNAJC21, DNMBP, DNPEP, DNPH1, DNTTIP2, DOCK6, DPAGT1, DPM3, DPP4, DPP8, DPYS, DSC2, DTNA, DTNB, DYNC2H1, DYNC2I2, DYNC2LI1, DYNLT1, EARS2, ECH1, ECHDC2, ECHDC3, ECHS1, ECI1, ECI2, ECSIT, EDC3, EDF1, EEF1E1, EFCAB7, EFNB2, EGLN1, EHHADH, EIF2AK4, EIF2B3, EIF2D, EIF4EBP2, EIF4EBP3, ELF1, ELMO3, ELOF1, ELOVL7, ELP1, ELP5, EMC10, EMD, EML2, EML4, ENDOG, ENOSF1, ENPP4, ENPP5, ENSA, ENTPD5, EPB41L1, EPB41L3, EPB41L4A, EPB41L5, EPHX2, EPM2AIP1, EPS8, ERBB2, ERBB3, ERCC1, ERCC4, ERO1B, ETFA, ETFB, ETFDH, ETFRF1, EXD2, EXOC3L2, EXOC3L4, EXOC6, EXOC6B, EXOG, EXOSC3, EXOSC8, FAAH, FABP1, FABP3, FABP4, FABP5, FADD, FAH, FAHD1, FAHD2A, FAIM, FAM120C, FAM151A, FAM185A, FAM20B, FAM241B, FAM91A1, FARP1, FASN, FASTKD4, FASTKD5, FBP1, FBP2, FBXL18, FBXL20, FBXO2, FBXO21, FBXO38, FCHO2, FDX2, FDXR, FECH, FERMT2, FERRY3, FGD4, FGGY, FH, FHIP1B, FHIT, FIG4, FIS1, FLCN, FLRT3, FLYWCH2, FMO1, FMO4, FN3K, FNBP1L, FNBP4, FNTA, FOCAD, FOXRED1, FRAS1, FTCD, FUNDC2, FUOM, FXN, FXYD2, FYCO1, FZD6, GAB1, GALK2, GALM, GALNS, GALNT11, GALT, GAMT, GAS2L1, GATB, GATC, GATD1, GATD3, GATM, GBA2, GBA3, GBP3, GCDH, GCFC2, GCHFR, GCSH, GDA, GDAP1, GDPD1, GDPGP1, GEMIN4, GET4, GFM1, GFM2, GFOD2, GGA1, GGA3, GGACT, GGH, GGT1, GHITM, GIGYF1, GIPC2, GK, GLB1, GLB1L, GLB1L2, GLCE, GLDC, GLMN, GLO1, GLOD4, GLRX5, GLS, GLUD1, GLUD2, GLYAT, GLYATL1, GMPR, GMPR2, GNL1, GNPDA1, GNPDA2, GNPNAT1, GOLGA1, GOSR2, GOT1, GOT2, GPALPP1, GPCPD1, GPD1, GPD1L, GPHN, GPI, GPR108, GPR180, GPT, GPX4, GRAMD2B, GRB10, GRB7, GRHPR, GRIPAP1, GRPEL1, GSPT2, GSR, GSS, GSTA1, GSTA3, GSTK1, GSTM4, GSTP1, GSTZ1, GTF2A2, GTF2F1, GTF3C3, GTF3C4, GTPBP10, GTPBP3, GTPBP6, GUF1, HABP4, HACL2, HADH, HADHA, HADHB, HAO2, HAUS4, HDAC5, HDAC6, HDDC2, HDHD2, HDHD3, HDHD5, HEATR5B, HEMK2, HERC2, HGD, HGS, HHAT, HIBADH, HIBCH, HIGD2A, HINT1, HINT2, HIP1R, HLCS, HLTF, HMBS, HMGCL, HMGCS1, HMGCS2, HMGN1, HMGN5, HNF1A, HNF1B, HNF4A, HNMT, HOGA1, HOMER3, HOOK1, HPF1, HPN, HPS3, HPS5, HRAS, HS1BP3, HSD11B2, HSD17B10, HSD17B14, HSD17B8, HSDL2, HSPA4L, HSPA9, HSPB2, HSPD1, HSPE1, IARS2, IBA57, IDH2, IDH3A, IDH3B, IDH3G, IDNK, IDS, IFI30, IFIH1, IFIT2, IFT122, IFT140, IFT70A, IGF1R, IGSF3, IMMT, IMP4, IMPA1, IMPA2, INPP5A, INPP5F, INTS13, INTS6, IPO13, IQSEC1, IREB2, IRF2BP1, IRF6, ISCA1, ISCU, ISOC1, ISOC2, ITGA2, ITGA6, ITPKC, ITSN1, IVD, IVNS1ABP, JADE2, KANK1, KANK3, KATNAL1, KCNJ15, KCP, KDR, KDSR, KGD4, KHK, KIAA0319L, KIAA1217, KIAA1671, KIDINS220, KIF12, KIF13A, KIF13B, KIF1B, KIF3B, KLHDC4, KLHDC7A, KLHL22, KRT78, KXD1, KYAT1, KYAT3, L2HGDH, LACTB2, LAGE3, LAMA1, LAMB4, LAMP2, LAMTOR4, LAMTOR5, LARS2, LDHB, LDHD, LDLRAP1, LEO1, LETMD1, LGALS2, LGALSL, LGMN, LHPP, LIG4, LIMD1, LIN7A, LIN7C, LLGL2, LMF2, LONP1, LONP2, LPIN2, LPIN3, LRATD2, LRBA, LRCH1, LRCH3, LRP2, LRPAP1, LRPPRC, LRRC1, LRRC19, LRRC41, LRRC57, LRRC8A, LRSAM1, LRWD1, LSM6, LSR, LSS, LYPLA2, LYPLAL1, LYRM4, LYRM7, LYRM9, LZTFL1, MACC1, MACO1, MACROD1, MACROH2A2, MAD2L1BP, MADD, MAK16, MALSU1, MAN2B2, MAN2C1, MAOA, MAOB, MAP2K4, MAP2K6, MAP3K4, MAP4K5, MAPDA, MAPK8, MAPKAP1, MAPKAPK3, MAPT, MARCHF1, MARCHF2, MARCKSL1, MARK2, MARS2, MAT2A, MAT2B, MAU2, MAZ, MB21D2, MBLAC2, MCAT, MCC, MCCC1, MCCC2, MCEE, MCRS1, MCUR1, MDH1, MDH2, ME3, MED10, MED20, MED23, MED25, MERTK, METAP1D, METTL1, METTL14, METTL9, MFF, MFN1, MFN2, MGME1, MGST3, MIA2, MIA3, MICOS10, MICOS13, MID1, MIMS1, MINDY2, MIOS, MIOX, MIPEP, MIX23, MLH1, MLST8, MMAA, MME, MMUT, MOCS3, MON2, MORC2, MPC1, MPC2, MPDZ, MPHOSPH6, MPI, MPP7, MPST, MPV17, MRI1, MRM3, MROH1, MRPL1, MRPL10, MRPL11, MRPL12, MRPL14, MRPL15, MRPL16, MRPL18, MRPL2, MRPL20, MRPL22, MRPL23, MRPL24, MRPL27, MRPL28, MRPL3, MRPL33, MRPL38, MRPL39, MRPL4, MRPL40, MRPL41, MRPL42, MRPL44, MRPL45, MRPL50, MRPL52, MRPL55, MRPL58, MRPL9, MRPS11, MRPS15, MRPS16, MRPS17, MRPS18B, MRPS2, MRPS21, MRPS22, MRPS23, MRPS24, MRPS25, MRPS26, MRPS28, MRPS31, MRPS33, MRPS34, MRPS35, MRPS5, MRPS6, MRPS7, MRPS9, MRRF, MSI2, MSRA, MSRB2, MT-ATP6, MT-ATP8, MT-CO1, MT-CO2, MT-CO3, MT-CYB, MT-ND1, MT-ND2, MT-ND4, MTCH1, MTCH2, MTFMT, MTFP1, MTM1, MTMR10, MTMR11, MTMR12, MTMR2, MTMR9, MTNAP1, MTPAP, MTRR, MTURN, MTX3, MUL1, MYCBP, MYEF2, MYO19, MYO5C, MYO6, MYO7A, MYO7B, MYO9A, MZF1, MZT2B, NAA30, NAA40, NAA50, NACC1, NAGLU, NANS, NAPRT, NAT1, NAT8, NAXD, NAXE, NBEA, NCK2, NCOA7, NDC1, NDRG2, NDUFA11, NDUFA12, NDUFA13, NDUFA2, NDUFA3, NDUFA5, NDUFA6, NDUFA7, NDUFA8, NDUFAB1, NDUFAF1, NDUFAF5, NDUFAF6, NDUFAF7, NDUFB1, NDUFB10, NDUFB11, NDUFB3, NDUFB4, NDUFB5, NDUFB6, NDUFB7, NDUFB9, NDUFS1, NDUFS3, NDUFS4, NDUFS5, NDUFS6, NDUFS7, NDUFS8, NDUFV1, NEBL, NEDD4L, NEK1, NEO1, NF1, NFS1, NFU1, NGEF, NHEJ1, NHERF1, NIF3L1, NIPSNAP1, NIPSNAP2, NIPSNAP3B, NKIRAS2, NLE1, NME3, NMNAT1, NMNAT3, NMRAL1, NMRK1, NMT1, NMT2, NNT, NOC3L, NOP14, NOSIP, NOSTRIN, NPC2, NPR3, NPRL3, NQO1, NQO2, NRCAM, NRIP2, NSDHL, NSMCE1, NSMCE3, NSMCE4A, NSUN5, NT5C, NTAN1, NTN4, NUBPL, NUCKS1, NUDCD1, NUDT12, NUDT14, NUDT15, NUDT18, NUDT19, NUDT2, NUDT8, NUDT9, NUFIP2, NUMB, OARD1, OAS1, OAT, OCLN, OGDH, OGDHL, OMA1, OPA1, OPA3, OPLAH, OPTN, OR4C16, ORC3, OSBPL10, OSBPL11, OSCP1, OSGEP, OSGEPL1, OTUD7A, OXCT1, PACS1, PACS2, PACSIN2, PAFAH1B2, PAK1, PALM3, PALMD, PALS1, PAPLN, PAPSS1, PARD6B, PARG, PARN, PARS2, PATJ, PAX8, PBLD, PC, PCBD1, PCBD2, PCCA, PCCB, PCID2, PCIF1, PCK1, PCK2, PCM1, PCYT1A, PCYT2, PDCL3, PDE12, PDF, PDHA1, PDHB, PDHX, PDK2, PDK4, PDLIM2, PDP1, PDPK1, PDPR, PDSS2, PDXDC1, PDZD11, PDZD8, PDZK1, PDZK1IP1, PEBP1, PECR, PEX1, PEX11G, PEX14, PEX16, PFAS, PFKFB2, PFKL, PFKM, PGGT1B, PGK1, PGK2, PGM3, PGPEP1, PGRMC1, PGS1, PHACTR4, PHAF1, PHB2, PHF1, PHF10, PHF3, PHKB, PHYH, PHYHD1, PHYHIPL, PI4K2B, PI4KB, PIGR, PIGX, PIH1D1, PIK3AP1, PIK3CA, PIK3R2, PIKFYVE, PIN1, PIP4K2C, PIPOX, PIR, PISD, PITPNC1, PKLR, PKP2, PKP4, PLCB3, PLCD1, PLCG1, PLCL1, PLD1, PLEKHA5, PLEKHA6, PLEKHA7, PLEKHG3, PLIN2, PLPBP, PLXNB1, PM20D2, PMPCA, PMPCB, PNCK, PNKD, PNP, PNPLA4, PNPLA8, PNPT1, POFUT1, POLG, POLG2, POLR1B, POLR1D, POLR2B, POLR2I, POLR3A, POLR3F, POLRMT, PPFIBP2, PPOX, PPP1R12C, PPP1R16A, PPP1R37, PPP2R1B, PPP2R2D, PPP2R3A, PPP2R5C, PPP4R1, PPP6C, PRCC, PRCP, PRDX3, PRKAA2, PRKAG1, PRKAG2, PRKAR2B, PRKCZ, PRKD1, PRMT2, PRMT3, PRODH, PRODH2, PRORP, PRPF6, PRPSAP1, PRPSAP2, PRRC2A, PRUNE2, PRXL2A, PRXL2B, PSMA1, PSMA2, PSMA4, PSMB2, PSMB3, PSMB6, PSMB7, PSMB8, PSME3, PSPH, PTAR1, PTCD3, PTEN, PTER, PTGES2, PTGR1, PTGR2, PTGR3, PTMS, PTPA, PTPN13, PTPN14, PTPN23, PTPRA, PTPRG, PTPRM, PTPRS, PTPRU, PTRH1, PTS, PUDP, PUM3, PURA, PUS7, PWP1, PXMP2, PYGM, PYROXD1, PYROXD2, QDPR, QPRT, RAB11A, RAB11FIP2, RAB11FIP3, RAB11FIP5, RAB17, RAB19, RAB20, RAB29, RAB36, RAB38, RAB3IL1, RAB3IP, RABGAP1, RABL3, RALBP1, RALGAPA1, RAMAC, RAP1GAP, RAPGEF2, RAPGEF6, RARS2, RASSF4, RBBP5, RBBP9, RBKS, RBM15B, RBM25, RBM3, RBM34, RBM45, RBM47, RBMS1, RBMS2, RBMXL1, RBP5, RBP7, RBPMS2, RBSN, RCBTB2, RCOR1, RCOR3, RDH11, RELCH, REPS2, RETSAT, RGL1, RGN, RHPN2, RICTOR, RIDA, RILP, RILPL2, RING1, RIOX1, RLIG1, RMDN2, RMND1, RNASEL, RNF113A, RNF126, RNF14, RNF170, RNF214, RNLS, RNMT, ROGDI, RPL26, RPL26L1, RPL3, RPL35, RPP25L, RPRD1A, RPS23, RPS29, RPS6KA1, RPS6KA4, RSPRY1, RTN4IP1, RUFY2, RUFY3, RUSF1, RXRB, S100A6, SACK1H, SAMM50, SARDH, SARS2, SAT2, SCAF4, SCARB1, SCCPDH, SCGN, SCLY, SCO2, SCRN2, SDCBP, SDHA, SDHB, SDR39U1, SDSL, SELENBP1, SELENON, SEPHS2, SEPSECS, SESTD1, SETD1A, SETD3, SFXN1, SFXN2, SFXN4, SFXN5, SH3BGRL2, SH3GLB2, SH3TC1, SHMT1, SHMT2, SHPK, SHROOM2, SHROOM4, SHTN1, SIAE, SIGIRR, SIPA1L1, SIPA1L2, SIPA1L3, SIRT3, SIRT5, SLAIN2, SLC12A2, SLC12A4, SLC12A7, SLC16A4, SLC16A7, SLC17A3, SLC17A5, SLC1A1, SLC22A11, SLC22A2, SLC22A5, SLC25A10, SLC25A11, SLC25A12, SLC25A13, SLC25A23, SLC25A30, SLC25A4, SLC25A40, SLC25A5, SLC25A6, SLC27A2, SLC28A1, SLC2A2, SLC2A8, SLC2A9, SLC35A3, SLC35B3, SLC35B4, SLC35D1, SLC39A7, SLC3A1, SLC3A2, SLC44A3, SLC4A4, SLC5A1, SLC5A10, SLC5A12, SLC6A12, SLC6A19, SLCO2A1, SLIRP, SMARCD1, SMC5, SMG5, SMG7, SMIM1, SMIM20, SMIM24, SMPD1, SMPDL3A, SMS, SMUG1, SMYD2, SMYD3, SNF8, SNRNP27, SNRPB2, SNRPF, SNTA1, SNTB2, SNX13, SNX15, SNX29, SNX30, SNX5, SOD1, SORD, SOS1, SOWAHC, SPAG1, SPAG9, SPATA18, SPATA20, SPG7, SPIRE1, SPON1, SPON2, SPPL2A, SPR, SPRYD4, SPTLC3, SRBD1, SRCAP, SRP14, STAG1, STAP2, STARD10, STARD7, STK11IP, STOML2, STRN3, STUB1, STX17, STX1A, STX3, STX7, STXBP1, STXBP4, SUCLA2, SUCLG1, SUCLG2, SUGCT, SULT1C2, SUMO2, SUOX, SUPV3L1, SURF1, SYNE2, SYNRG, SZT2, TAB1, TACC2, TAF4, TAMM41, TANGO2, TASOR, TATDN3, TBC1D1, TBC1D10A, TBC1D22A, TBC1D23, TBC1D4, TBC1D5, TBC1D9, TBCC, TBCE, TBCEL, TCF25, TDRD3, TDRP, TEAD1, TEFM, TEK, TEP1, TEX264, TFAM, TFB1M, TFB2M, TFEB, TFIP11, TGFBRAP1, THADA, THAP11, THEM4, THG1L, THNSL1, THNSL2, THYN1, TIAL1, TIMCC, TIMM10, TIMM10B, TIMM13, TIMM17B, TIMM21, TIMM22, TIMM29, TIMM50, TIMM8B, TIMM9, TIMMDC1, TINAG, TJP2, TKFC, TLE5, TM7SF2, TMA16, TMED8, TMEM102, TMEM126A, TMEM127, TMEM132E, TMEM143, TMEM147, TMEM14C, TMEM168, TMEM186, TMEM192, TMEM223, TMEM256, TMEM94, TMEM9B, TMLHE, TNIP1, TOM1L1, TOM1L2, TOMM40L, TOX4, TP53RK, TPK1, TPP1, TPPP, TPRG1L, TRAF2, TRAPPC8, TRAPPC9, TRIAP1, TRIM2, TRIM24, TRIM32, TRIM5, TRIP6, TRMT10C, TRMT11, TRMT112, TRMT5, TRMT6, TRMT9B, TRMU, TRPV4, TRUB1, TSC1, TSC2, TSFM, TSLIG3C, TSNAX, TSPAN1, TSPAN33, TSPAN6, TSSC4, TST, TSTD1, TTC21B, TTC28, TTC38, TTC39B, TUBA8, TUBB2A, TUBB4B, TUFM, TWF1, TXN, TXN2, TXNDC15, TXNDC9, TXNRD2, TYK2, UAP1L1, UBA52, UBAP1, UBE2G2, UBE4B, UBL4A, UBL5, UBL7, UBXN1, UBXN6, UCHL3, UGT1A6, UGT1A9, UGT2A3, UGT2B4, UGT2B7, UGT8, UHRF2, ULK3, UNC13B, UNG, UNK, UPB1, UQCC2, UQCC4, UQCR10, UQCR11, UQCRB, UQCRC1, UQCRC2, UQCRFS1, UQCRH, URB2, URI1, USH1C, USP19, USP25, UXS1, VANGL1, VARS2, VAV2, VCPIP1, VEZF1, VIL1, VMA12, VMA22, VPS13A, VPS13D, VPS26B, VPS26C, VPS33B, VPS4B, VWA8, WASHC3, WDR12, WDR13, WDR19, WDR20, WDR24, WDR37, WDR4, WDR41, WDR45B, WDR46, WDR48, WDR59, WDR70, WDR82, WDR91, WRAP53, WWC1, WWC3, WWOX, XIAP, XRCC1, XRN1, XYLB, YLPM1, YRDC, YTHDF1, YTHDF2, YY1, ZC3H4, ZC3HAV1L, ZDHHC13, ZFAND2B, ZFR, ZFYVE1, ZFYVE19, ZFYVE26, ZMAT2, ZMYM3, ZMYND11, ZNF185, ZNF512, ZNRD2, ZSCAN18

Column: 41467_2022_29577_MOESM8_ESM.xlsx-GP2_proteins-GP2_down-regulated_proteins
Caption: We used ESTIMATE**5**  Supplementary Data 5
Genes (239): ABI3BP, ACAP1, ADAMTSL4, AEBP1, AHSG, ANAPC5, ANGPTL2, ANGPTL4, AP5S1, APOA1, APOA2, APOC1, APOC3, APOE, APOF, APOH, APOL1, APOM, BCAT1, BCHE, BPTF, BTF3, C1QA, C1QB, C1QC, C1QTNF5, C1R, C1RL, C1S, C2, C3, C4BPA, C4BPB, C5, C6, C7, C8A, C8B, C8G, C9, CCDC80, CCDC90B, CCN2, CD163, CD163L1, CD209, CD44, CD55, CD5L, CDKAL1, CEACAM1, CFB, CFH, CFHR4, CFHR5, CFI, CLEC11A, CLEC3B, CLU, CNNM3, COL14A1, COL1A2, COL2A1, COL3A1, COL5A1, COL8A1, CP, CPB2, CPN1, CPN2, CRP, CTHRC1, CTSG, CTTNBP2, DCN, DDX20, DDX51, DOK3, DPT, ECM1, ECM2, EFEMP1, EFEMP2, EIF4E3, ELN, EMILIN1, EMILIN2, EPX, ERGIC3, F10, F11, F13A1, F13B, F2, F5, F7, FAP, FBLN1, FBLN2, FBLN5, FBLN7, FBN1, FCGR2B, FCN2, FETUB, FGA, FGB, FGG, FILIP1L, FMNL1, FMOD, FN1, FOLR2, FRZB, FSTL1, FTL, GNL2, HABP2, HP, HPX, HRG, HTRA1, IFT22, IFT27, IGF2, IGFALS, IGFBP3, IGLL5, IL1RAP, IL5RA, INHBC, INHBE, IRAK4, ISLR, ITGA11, ITGA2B, ITGAM, ITIH2, ITIH4, KIAA0930, KNG1, LBP, LCAT, LGALS9, LOX, LOXL2, LTBP1, LTBP2, LTBP3, LTBP4, LTF, LUM, MASP1, MASP2, MBL2, MFSD1, MICAL2, MMP2, MMP9, MMRN1, MPO, MS4A6A, MSR1, MST1, MVK, MXRA5, MXRA8, MYO1F, MZB1, NAIP, NAT14, NBEAL1, NDST1, NEB, NIP7, OAF, OLFM4, OLFML1, OLFML3, ORM1, ORM2, OTUD7B, P3H3, P3H4, PCOLCE, PGLYRP2, PLG, PLTP, PON1, POSTN, PRELP, PSME4, PTGIS, PTX3, QSOX1, RCN3, RNASE3, RNASEH2B, RTN2, RUNX1, SAA1, SDC2, SEC11C, SERPINA1, SERPINA3, SERPINA4, SERPINE1, SERPINF1, SERPINF2, SERPING1, SIGLEC1, SLC2A3, SLC4A2, SLC7A5, SLFN12L, SLPI, SQSTM1, SRPX2, SSC5D, SULF1, TBC1D10B, TF, TGFB2, TGFBI, THBS2, THBS3, TIMP1, TNC, TNXB, TUBB1, VCAN, VMA21, VNN1, VNN2, VPS54, VSIG4, VTN, WASL, ZCCHC8

Column: 41467_2022_29577_MOESM8_ESM.xlsx-GP3_proteins-GP3_up-regulated_proteins
Caption: We used ESTIMATE**5**  Supplementary Data 5
Genes (97): A1BG, ADD2, ADGRL4, AHSG, ANGPTL2, ANK1, ANKRD49, ANTXR1, APOA1, APOC3, APOC4, APOH, ASPN, BCHE, BGN, CCDC80, CDKN1C, CHD1, CLDN5, CLEC3B, CNDP1, COG3, COL14A1, COL2A1, COL3A1, COL5A1, COL5A2, CPN1, CPN2, CYP4X1, DAAM2, DCN, DPT, ECM2, ELN, EPB42, F11, FAP, FBLN2, FBLN5, FCN2, GASK1B, GUCY1A2, HBQ1, HBZ, HGFAC, HMCN1, HSPA12B, IGFALS, ISLR, ITGA11, ITGA8, ITIH1, ITIH2, KNG1, LCAT, LILRB5, LTBP2, LTBP4, LUM, MFAP4, MFAP5, MICAL2, MMP2, NBEAL1, NGDN, NGFR, NOTCH3, OLFML1, OLFML3, P2RY8, PCOLCE, PEAK1, PLAC9, PLXDC1, PODN, PON1, POSTN, PRELP, PROC, RAPGEF1, RPS6KA2, S1PR1, SENP3, SERPING1, SHBG, SLC4A1, SLFN12L, SLIT3, SSC5D, SULF1, TF, THBS2, TMEM41B, TNXB, UBE2B, VPS54
